Paper: PMC10774891
Source: Rummagene, which extracts columns of genes from supplementary tables. Genes are given as human symbols even where the study used another organism, and not in the table's order.

Column: mmc1.docx-1-Unnamed_7
Caption: Supplementary tables
Genes (30): ARID1A BAP1 BRAF CCND1 CDKN2A CDKN2B DNMT3A ERBB2 FGF19 FGF3 FGF4 FGFR2 GNAS IDH1 KEAP1 KMT2D KRAS MTAP MYC NF1 NF2 PBRM1 PIK3CA PTEN RAD21 SMAD4 SMARCA4 STK11 TERT TP53

Column: mmc1.docx-3-Gene
Caption: Supplementary tables
Genes (9): ALK BRAF EGFR ERBB2 FGFR2 MET NTRK1 PIK3CA ROS1
